Paper: PMC12617787
Gene lists read by software from the paper's tables and supplementary files (Rummagene). Names were converted to human gene symbols, whatever the organism studied; row order is not kept.

Column: mmc1.docx-0-Sensor_1
Genes (5): RPS18, RPS17, RPS15, RPS16, RPS13
